Gene lists read by software from the paper's tables and supplementary files (Rummagene). Names were converted to human gene symbols, whatever the organism studied; row order is not kept.

Genes (97): SH3GL2 RELN HLA-DRB1 CENPC GALC MPHOSPH9 EN1 PTGER4 CBLB CD83 MANBA ZIC1 HLA-DQB1 TMEM74B PDZRN4 CLEC16A SLC25A36 MALT1 ZFHX3 SP140 OLIG3 KCNB2 CD58 MERTK TNFSF14 EOMES TMEM39A FOXG1 IL22RA2 MET IRF8 JARID2 GPC5 TAGAP CYP24A1 SUMF1 NLRP11 ZNF433 IL12A CSMD1 GPR65 CIMAP1B KIF21B KIF1B MPV17L2 HLA-DRA SGCD CD6 WDR7 ZMIZ1 RPS6KB1 C1GALT1 TNFRSF6B BUD13 HLA-B TYK2 MYC ZFP36L1 PTPRK HHEX RFK MMEL1 CBLN2 MYB BATF RAB38 MLANA PLEK CYP27B1 VAV2 ASAP1 MAPK1 CD40 AXDND1 ANKRD55 BACH2 VCAM1 ASAP2 IL12B CUEDC1 SLC30A7 DKKL1 CD86 METTL1 RGS1 STAT3 IL7R IL7 FUT8 AHI1 RPL5 CXCR4 THADA TNFRSF1A EVI5 ACP5 NFKB1
Column: pone.0116718.s003.xls-Genes_from_GWAS_articles-Gene_name
Caption: Ontology we retrieved up to 80% of the genes mentioned in such GWAS studies (**S2 Table**)  Genes identified in GWAS studies.(XLS)  Click here for additional data file

Genes (132): ZFHX3 PIP4K2C MPHOSPH9 PLEK CFHR1 KIF1B SCIN GALC PLCB4 CLEC16A HAPLN1 HLA-B IL7R TAGAP CBLN2 ANKRD55 EOMES GRIA3 CD86 HLA-DRA DKKL1 BUD13 SLC30A7 EEF1AKMT3 CBLB PTPRD PDZRN4 PKN2 HLA-DQB1 CSMD1 KALRN C1GALT1 SUMF1 C7 TMEM39A BACH2 CXCR4 LCE3B SGCD PLCB1 ACTN1 KIF21B GPR65 TNFRSF1A SH3GL2 ATP23 CD83 RELN MAP2K5 ZNF433 AXL RGS1 ZIC1 NADSYN1 CYP24A1 EN1 IL7 STARD13 HHEX STAT4 PTPN2 ANKFN1 IFNAR2 DHCR7 ZFHX4 MEIS1 JARID2 ERVW-1 GPC5 CD40 CD58 PTGER4 ZMIZ1 ACADSB DEXI PSMB9 CENPC ASAP2 RPL5 IRF8 TMEM74B TNFSF14 CDK2AP1 FOXG1 KLRB1 FUT8 ZC2HC1A COG6 UGT2B17 ERAP2 KIF16B WDR7 CD6 ZFP36L1 MANBA MET IL2RA CYP27B1 CYP2R1 KIF5A BTBD9 HLA-DQA2 THADA MERTK IL17A CD226 PTPRK TYK2 SLC25A36 TNFAIP3 PTPRM AXDND1 EVI5 DPP6 MMEL1 MYC ZFP57 RFK IL12A VAV2 HLA-DRB5 C10orf88 ASAP1 IL12B BATF NAA25 ZFAT NLRP11 SP140 RAB38 STAT3 CUEDC1
Column: pone.0116718.s003.xls-Genes_retrieved_with_MSO-Gene_name
Caption: Ontology we retrieved up to 80% of the genes mentioned in such GWAS studies (**S2 Table**)  Genes identified in GWAS studies.(XLS)  Click here for additional data file

Genes (80): EN1 SLC25A36 JARID2 PLEK CYP27B1 GPC5 CBLN2 ZFP36L1 ZNF433 CD40 HLA-B TMEM39A MANBA PDZRN4 MERTK MYC HLA-DRA TNFRSF1A KIF21B STAT3 NLRP11 HLA-DQB1 SGCD RGS1 ZFHX3 TMEM74B ZMIZ1 CYP24A1 C1GALT1 IL7R ANKRD55 CSMD1 CUEDC1 THADA RELN PTGER4 RAB38 BACH2 IL12A IL2RA EVI5 BUD13 RPL5 SP140 FOXG1 ZIC1 CBLB TYK2 CENPC SUMF1 KIF1B ASAP2 IL7 CD6 SLC30A7 PTPRK BATF MMEL1 CD58 CLEC16A IL12B RFK CD86 TAGAP ASAP1 GALC SH3GL2 MPHOSPH9 AXDND1 HHEX DKKL1 VAV2 FUT8 CXCR4 EOMES GPR65 TNFSF14 IRF8 CD83 WDR7
Column: pone.0116718.s003.xls-Common_genes_with_Gene_ID-Gene_Name
Caption: Ontology we retrieved up to 80% of the genes mentioned in such GWAS studies (**S2 Table**)  Genes identified in GWAS studies.(XLS)  Click here for additional data file

Genes (12): SCIN DEXI KIF5A CD226 DPP6 C7 TMEM39A DHCR7 ERAP1 ZFP57 TYK2 PSMB9
Column: pone.0116718.s003.xls-Knowledge_gain-Gene_Name
Caption: Ontology we retrieved up to 80% of the genes mentioned in such GWAS studies (**S2 Table**)  Genes identified in GWAS studies.(XLS)  Click here for additional data file

Paper: PMC4321837
